Source: Rummagene, which extracts columns of genes from supplementary tables. Genes are given as human symbols even where the study used another organism, and not in the table's order.

Genes (811): PRDM14, SCAMP3, LENG1, PRKRIP1, TRMT112, TSFM, IL6ST, RPLP0, WBP1, RANBP3, MRRF, AP1S1, NCR1, UBP1, CDK3, PUF60, NAGPA, ZBTB22, NUFIP2, PSMD8, CCDC137, ZBTB17, PABIR2, U2SURP, HSP90AB1, TNFRSF13B, ZNF407, WNK1, CPNE9, MYH7, LLGL2, P2RY1, FOXO4, PRKCA, LRRC8D, PAICS, DAB1, OR51I1, SLIRP, AREL1, NUP214, GMPPA, DEFB132, UBA52, RFXANK, OR52N2, UROD, CERS5, IL27RA, MCRS1, CLTB, KCNK1, HMBS, DLK2, IRGQ, CLCN3, BAX, ARF5, NDUFAF2, WDR55, REX1BD, RAB33B, RAB11FIP1, FAM171A1, H2AZ2, RTCB, PSG9, SRP14, PTPDC1, TMEM160, HMGN1, GOLGA2, VHL, SAXO6, TESPA1, DCAF11, PER3, AEN, USP24, PCNP, CTSZ, TRADD, FOXRED1, COX5B, PRRC1, KHNYN, LRR1, RFESD, TRAPPC6A, TBL1XR1, BUD23, ZNF800, CDK5RAP3, PLEKHA2, BOP1, KLHL28, PELI2, LPP, ZWINT, ASL, HNRNPF, PREPL, ZKSCAN2, TRIM44, PMPCA, WDR46, MSL3, SCD, HMGN2, BAK1, CCDC88B, CERS6, CHML, H1-3, MXRA7, PRDX5, IDS, AKIP1, SLC35A2, EIF2B2, GLYR1, SDR39U1, GSTA4, HEATR5B, NTMT1, KPNA3, XRCC6, ZNF274, FAM32A, PPAN-P2RY11, PSME1, ENOPH1, SERTAD2, HSPB1, VPS53, PRPF6, TIMP4, ERP29, RACK1, POLR2J, FRMD8, TBC1D22A, HARS1, CHAMP1, LHPP, SHMT2, PATL1, AP1G1, KBTBD11, TMED10, RMND5A, MTRR, KAT5, ERCC6L2, TOR1AIP2, ANKRD39, UBAP2L, TPP2, ACBD3, TXNL4A, PKN2, CCS, ELOA, VPS18, USF3, TBCC, ENPP2, STX4, MRPL14, TRIOBP, WEE1, RASSF1, CCDC8, GUSB, LMAN2, ERMARD, TMEM184C, KCNA3, VDAC3, RRP36, CIAO1, CYTH2, FUZ, ZBTB45, ATP5F1E, DNASE2, TAPBPL, LSM11, CIRBP, AQP11, UBL5, DDX19B, OR4X1, ECI1, SDF4, RABGAP1, VMA22, CLASP2, FOXN2, YKT6, HECTD4, BAG1, PDE6D, MTREX, RPS19, ITPRID2, ANXA1, SMC4, TMEM101, TAOK1, NCOA3, STT3B, GPR132, CACNG5, IFI27L2, SPEN, B9D2, PLAAT2, CHST10, FZR1, PROSER1, MARF1, UBE4A, PIAS3, MRPL23, ADPRS, FPGS, RC3H2, AFF1, ST3GAL6, EMC10, GP6, OTUB1, EOLA1, PSME2, USF1, BTBD3, NEURL3, UBLCP1, TMEM67, SUPT5H, KRTAP10-12, MYDGF, CALCOCO1, GCSAM, CHMP6, PIN1, KEAP1, NKAP, ZNF492, SNRPB, SF3B2, PDPR, LRRC8B, EIF3D, COX8A, NPAT, PRKCSH, COX14, CCDC6, CHMP4B, KMT2A, HELZ, INTS11, RAB4B, FUS, PRDX2, MAK, DNTTIP1, RALGAPB, ZC3H7A, IRF3, ZNF526, PUS1, HLA-DPB1, FIS1, CIB1, FKBP2, CDC37, NAT9, BORCS7, DNAJC16, CDC14A, ARFGEF2, SS18L1, SUMF2, ATP6V1A, PDAP1, ZGPAT, ELOVL5, PPP4C, TSR2, YRDC, RPP25L, N4BP3, DGUOK, RP9, GALM, PARK7, TEX2, RING1, SF1, CSNK1G2, ELL, TMEM33, SOD1, MRPS15, TFPT, GPATCH4, PEBP1, TMEM131, MOAP1, BUD31, MXD4, POLD2, DHRS7, YJU2, SURF1, GMPR2, PSMB5, ATOH7, APMAP, KLHL15, ZC3H10, MGMT, MYADM, EEF2, CHMP1A, CNOT4, DNM1L, HPS4, ABTB1, TBL3, ATP2C1, ALG9, DICER1, MED23, IPCEF1, SNRNP35, GUK1, PSMB3, NOP53, RYK, CLIC1, RIC1, APOBR, NFX1, PSMD4, KIDINS220, KCTD6, CD82, ZNF408, ANKRD28, CRTC3, NAT10, RANBP1, HNRNPAB, PPP1R7, ADAMTSL5, TIMM13, CD40LG, ARL4C, DAPK3, YBX1, NXF1, OAZ1, CRACR2A, LONP1, SMG7, ARFRP1, EXOC5, SDHA, BORCS5, KPNA6, GTF2F1, UQCR11, CCDC9, RBM3, DDOST, RPL41, GALNT6, HLA-F, MAGED2, PFDN2, SDHB, CCL24, EIF3I, NOC2L, REXO4, ERBIN, MAP3K1, OR10H5, RPS2, SLC16A3, MTRF1L, TOMM40, VRK3, TIMM29, FN3KRP, ARNT, GFM2, DNAJC14, AMDHD2, ALYREF, PSMC3, SMIM19, RPL27, MRPL22, HSD17B10, POLR2L, HNRNPA0, TDG, SLC38A2, GPATCH8, SART1, MAP3K4, RABEP2, ISG20, NDUFS6, WDR45B, TSC1, ALDH16A1, PRKD3, SMUG1, ZSCAN32, DCLRE1B, MBNL1, ZNF425, CYC1, MIEN1, SUMO4, CHCHD2, RNF38, WDR26, HINT1, PSMD2, DBNL, PSMB6, DPY19L1, MRPL28, FOXJ3, PCGF1, RHBDD1, EPG5, PIAS2, ELOB, MAT2A, SLC25A45, PRP4K, TRIM33, VRK2, CD8A, C6orf47, SEMA4C, FDPS, EIF3K, NARF, PDRG1, ATP5ME, PMVK, SCAF4, ZNF275, ENO1, ECHS1, FTSJ1, ATP6V1H, SEPHS2, SKIC2, GABRE, RPL8, BTG1, EMC4, LRPAP1, RPS13, SKP2, QTRT1, CDCA4, DMAP1, HINT2, GPKOW, AURKAIP1, PITHD1, TINF2, XTBD1, TFAP4, PRMT1, DTD1, RBM27, TXNDC16, ZXDA, CPEB4, DDIT4, HSPA8, IMP4, TMEM208, MTMR1, RPL38, TMED2, PYM1, DNAJC9, EGLN2, KLF3, ME2, TTLL5, SLC39A1, TBC1D4, ATP2A2, UBE2I, LCK, MRPL41, ZNF230, SLC4A4, TRUB2, TRNAU1AP, PANK4, ZBTB7B, GRPEL1, DRG2, DOK1, EIF3B, TBC1D10C, HLA-E, NIPSNAP1, SHROOM1, PIAS1, CYSLTR2, DRAP1, SLC39A7, NRF1, FXR2, MYB, MRPS7, RUFY2, TRAPPC2L, ORMDL3, MRPL49, LPIN2, ADNP, MBNL2, SMARCA2, WDR83, FAM174C, DMTF1, PLEC, MATK, H1-2, IDH2, SERINC3, EMD, CD3E, CNPY2, SESN1, DSN1, IGF2R, RPL3, RCC2, GSDMD, METAP1, GPD2, GPN2, PYCR2, SNF8, GPATCH2, GTF3C3, ADAT2, DAD1, RFC2, ZBP1, RNF125, NET1, MT-CO2, TAF15, CCNK, MED13, PABIR1, RFX5, NR2C2AP, DENND4A, RCOR3, ATP11B, RASA2, APOL3, PHLDB3, PAN3, LRRN3, EEF1D, ISG15, SSR4, DYRK1A, DPP7, PIH1D1, BCO2, VPS9D1, ATF7IP, NPEPPS, TOR1A, CDS2, ACADS, ARFGAP2, CCDC107, SATB1, TMSB10, EML2, SPOUT1, PCYT1A, PSMC4, NDUFB10, PTPA, TAF2, ZNF394, TAP2, TERF2IP, RPS3, SAFB, MAEA, PSMD13, MCM5, ACSF3, NCAPH2, DDAH2, BAD, STOML2, PIGU, PDSS1, KDM2A, PARP6, ICAM3, TNFSF4, TRIM56, CHMP2A, NCOR1, LTB, SPTBN1, PRKACB, AKR1B1, EDF1, NEIL2, FKBP1A, TULP4, ATG2B, LRRC59, PPIB, EEF1AKMT1, GCDH, MTA2, CLK4, ETFB, CA5B, ABCF3, PIK3R4, MAD1L1, HIPK1, MICALL1, RHNO1, GOLT1A, ZNF597, EXOSC2, NDUFV1, KMT2C, CD58, PFKL, UQCRFS1, ZNF552, DHPS, PSMC5, CASP2, PSMA7, S100A4, FAM53B, ZNF554, SUSD4, TPRG1L, TRMT1, CMAS, ESRRA, TRAPPC11, S1PR5, TCERG1, POLR2I, BAZ2A, PIKFYVE, FYB1, MED28, CBX7, HMOX2, SLC44A2, MTMR12, BCL9, BST2, MCM2, CRCP, S100A6, HIPK3, SREK1, MED13L, GNAQ, CCDC167, UQCR10, ZNF207, PAGR1, MTMR10, RPL18A, HOXA13, VPS28, ISCA1, IL12RB1, HSD17B8, POLR1E, MVP, LRRFIP1, U2AF2, TMED4, CREB3, MOGS, NOP9, ACTN4, NSD3, MBD3, VPS37A, FEN1, LAMP1, ACAA1, PSMB4, GIPR, UTP15, LEF1, SCAF8, PANK2, CEPT1, CCDC51, PAG1, KXD1, MTMR2, KLHDC4, GAPVD1, BCAT2, RHOQ, MMRN1, MED11, VEZT, RPL24, C5orf22, SF3B5, DDX27, USPL1, USP53, SF3B6, TMED9, LCE4A, BLOC1S4, ITPA, ITM2C, LTAP1, DNPH1, POLR2D, RREB1, GCC1, MTX1, IBA57, SOAT1, FCAMR, UBAC1, R3HCC1, DEF6, RPL36AL, BECN1, TUG1, GATD3, DYNC1I2, SLC35A4, SNRNP40, FAAP24, HOXB1, GZMB, ASMTL, H1-4, NDUFA13, MRPL2, PRPF31, TSR3, NUBP2, NAA15, SSNA1, ACO2, CYBA, COQ8B, ARHGAP30, SYNJ1, RBMS1, EIF4H, SEC24B, BLOC1S1, RPS25, CHORDC1, HMCES, AIP, USE1, RPS19BP1, PAQR3, ARRDC2, ZNF250, SIRT7, CBL, ITGA6, CCDC124, NUGGC, MOB1A, CDKN1B, STUB1, EIF6, TIMM44
Column: 189129.f3.xlsx-0_05_1_0_ALP_18smpl-Unnamed_7
Caption: Click here for additional data file

Genes (13): CD40LG, PRKCA, ACTB, CDKN1B, FOXO4, CASP2, XRCC6, ATP2A2, CDC14A, HSPA8, NCOR1, TNFSF4, BAK1
Column: OXIMED2013-189129.pdf-1-Gene_symbol

Genes (21): COX6A1, SDHA, TNFSF4, COX5B, CDKN1B, CASP2, TRADD, CDC14A, NDUFB10, ATP5F1E, CDK3, ATP5ME, IL6ST, NDUFS6, CYSLTR2, NDUFA13, BAK1, CYC1, NDUFV1, CD40LG, SDHB
Column: OXIMED2013-189129.pdf-7-Gene_symbol

Genes (20): PRDX2, PIN1, PRDX5, UQCRFS1, MT-CO2, PRKACB, IGF2R, PRKCA, ATP2A2, HMOX2, ISCA1, LRPAP1, UQCR11, IPCEF1, FOXO4, HSPA8, PIKFYVE, ATP2C1, SCD, PIK3R4
Column: OXIMED2013-189129.pdf-8-Gene_symbol

Genes (12): XRCC6, TERF2IP, NRF1, FEN1, CIB1, KEAP1, USF1, VPS18, BECN1, DICER1, SIRT7, TINF2
Column: OXIMED2013-189129.pdf-9-Gene_symbol

Genes (11): CDC14A, XRCC6, FOXO4, TNFSF4, NCOR1, ATP2A2, CD40LG, CASP2, PRKCA, BAK1, HSPA8
Column: OXIMED2013-189129.pdf-10-CDKN1B

Genes (515): CSNK1G2, ISG20, FN3KRP, GZMB, PCNP, AIP, CRTC3, PSMD8, CCNK, ACAA1, GCSAM, NOP9, PSMA7, HSD17B10, DDAH2, LTAP1, CD82, IL27RA, KIDINS220, STOML2, LAMP1, ARHGAP30, EPG5, ST3GAL6, NPEPPS, TPP2, TESPA1, CHORDC1, RASSF1, TIMM13, HELZ, SRP14, TNFSF4, H1-3, TMED9, DDOST, SLC39A1, FKBP2, PRKD3, PRRC1, SLIRP, VEZT, SMC4, EDF1, STT3B, RPL27, VMA22, SCD, SNRNP35, GUK1, GCC1, SMIM19, TAP2, BORCS7, NOP53, XRCC6, LRRC59, RPS19, GALM, CEPT1, OAZ1, SNRNP40, PSMB5, SATB1, CPEB4, GUSB, GPATCH2, IPCEF1, PSMB6, ATP2A2, PMPCA, CERS5, ERMARD, S100A4, CCDC9, EXOSC2, PDE6D, NOC2L, SEC24B, BUD31, GNAQ, TRAPPC2L, CD8A, DNTTIP1, SREK1, LTB, HIPK3, PKN2, GFM2, BAZ2A, UTP15, TBC1D4, CMAS, PIN1, FDPS, UQCRFS1, FAM32A, MED23, FEN1, PPP4C, SKP2, RNF125, PARP6, RFXANK, CHML, RCC2, SUMF2, CBL, RPS25, ZGPAT, KCNA3, PELI2, BAK1, ITM2C, IGF2R, PIAS3, SKIC2, EMC4, COX14, PROSER1, CLCN3, MBNL1, ZNF394, FOXN2, SDF4, KHNYN, PATL1, MCRS1, GP6, PRP4K, CDKN1B, ACTN4, RIC1, DNAJC14, STX4, TAF2, ARRDC2, NDUFS6, ADAT2, RACK1, SUMO4, MMRN1, ABTB1, GAPVD1, UBLCP1, RCOR3, KCTD6, S1PR5, PSMD4, COX5B, YRDC, NXF1, REXO4, MOGS, PRKACB, HLA-F, RALGAPB, IDH2, GTF3C3, VRK3, TMED4, TRMT112, PIK3R4, IRF3, ISCA1, RPL3, HIPK1, NAA15, ANKRD28, BOP1, PRDX5, CD40LG, EIF3I, CIB1, DBNL, IMP4, KLHL28, GSDMD, MVP, SOD1, NUBP2, P2RY1, TXNL4A, CRACR2A, RING1, METAP1, PEBP1, ZBP1, RUFY2, ERP29, PSMC5, ZNF275, WDR45B, GTF2F1, RPS3, CDK5RAP3, PIAS2, MAP3K4, U2SURP, UBL5, VRK2, C5orf22, S100A6, MYADM, ARNT, IL6ST, SAXO6, APOL3, NET1, HSPB1, AFF1, UBE4A, ADPRS, MAEA, CHMP4B, CTSZ, DHPS, MXRA7, ALYREF, HSP90AB1, EIF6, HLA-DPB1, FUS, PRKCSH, SMARCA2, SESN1, LRRFIP1, DHRS7, BTG1, ELOVL5, TIMM29, SPTBN1, FOXO4, HARS1, RPL36AL, ACSF3, RPLP0, KEAP1, PDSS1, GRPEL1, SEMA4C, ECHS1, ATP2C1, HNRNPF, TMEM208, MRPL22, CRCP, SYNJ1, TBC1D10C, GATD3, SLC39A7, MXD4, OR10H5, HEATR5B, CNOT4, PSME1, SF3B6, NCOR1, PAGR1, ITGA6, TINF2, TRIM56, RREB1, SOAT1, PSMC3, EEF2, MAP3K1, DMTF1, DDX27, C6orf47, RHBDD1, IL12RB1, DAB1, TSR3, TMED10, PSME2, AKR1B1, CDC37, ERCC6L2, ME2, ITPA, SF1, CYBA, PIGU, MOAP1, IRGQ, CDC14A, MARF1, MTMR2, RPL38, PRMT1, TBC1D22A, PIH1D1, CHMP2A, SHMT2, MTMR12, EMD, PSMB3, PARK7, BORCS5, WEE1, YKT6, CDCA4, KRTAP10-12, EIF3D, KLHDC4, USP24, DRAP1, PLEKHA2, EIF4H, MRPL49, PRKCA, DPP7, LRRC8B, EMC10, ZNF407, CYSLTR2, PDAP1, RPL18A, PSMD13, FKBP1A, CYTH2, RMND5A, CIRBP, PDPR, GPR132, EIF3K, TAF15, H2AZ2, FZR1, CREB3, RPS2, DICER1, COX8A, TBCC, ISG15, CD58, TMED2, DAD1, USPL1, STUB1, ASMTL, HMCES, RANBP1, CLK4, ZXDA, APOBR, NAT10, DCAF11, ENPP2, HLA-E, PIAS1, DNASE2, PLEC, ZNF250, MRPL28, ATP5F1E, ATP6V1A, TOR1A, CBX7, RPL24, USF1, CLTB, TBL1XR1, MTREX, MYDGF, CHCHD2, HNRNPA0, LRRC8D, ATP11B, CHAMP1, TMEM131, PUF60, HNRNPAB, TCERG1, HECTD4, CHMP1A, EEF1D, CA5B, PMVK, KLF3, MRPS15, DNAJC16, TAPBPL, CLIC1, PPP1R7, SLC38A2, DDIT4, DEF6, TRAPPC6A, H1-4, MCM5, SLC16A3, NSD3, RAB33B, RTCB, LPIN2, MTRR, AURKAIP1, TRIM33, RFX5, DENND4A, APMAP, ERBIN, ACO2, LMAN2, BST2, SDHA, POLR1E, TRADD, EIF3B, TPRG1L, MAGED2, SLC44A2, FAM53B, HSPA8, SLC35A4, DCLRE1B, ATG2B, SEPHS2, SURF1, DPY19L1, WDR46, PER3, MED13L, LRRN3, DAPK3, TNFRSF13B, SNRPB, ZC3H7A, NCR1, PITHD1, BLOC1S4, USP53, ENO1, USF3, PSMC4, TSR2, ARL4C, HMGN1, NPAT, TUG1, IFI27L2, EXOC5, MSL3, RBMS1, SDR39U1, PPIB, SMG7, UQCR11, ITPRID2, PPAN-P2RY11, KLHL15, WDR55, RBM3, LCK, HMGN2, RASA2, TSC1, BECN1, TOR1AIP2, PFKL, SF3B5, ORMDL3, ANXA1, CASP2, DYNC1I2, CCDC6, NKAP, U2AF2, MIEN1, ECI1, MTMR10, PSMB4, CCL24, LPP, RHNO1, RAB11FIP1, ANKRD39, ATF7IP, WNK1, ARFGAP2, ICAM3, CD3E, NARF, MBNL2, VPS18, PSMD2, MYB, PABIR1, GPD2, TMSB10, SART1, TTLL5, GMPR2, CERS6, FYB1, HINT1, EML2, RAB4B, RPL8, ARFRP1, RPS13, LEF1, H1-2, CDS2, VDAC3, RHOQ, USE1, MATK, PREPL, LRPAP1, VHL, CNPY2, ATP5ME
Column: 189129.f2.xlsx-0_05_1_2_FC_18smplsnew-Unnamed_7
Caption: Click here for additional data file

Paper: PMC3863454
